Source: Rummagene, which extracts columns of genes from supplementary tables. Genes are given as human symbols even where the study used another organism, and not in the table's order.

Genes (130): ACAT1, AIFM1, AK2, ARG1, ASPRV1, ATP5F1B, AZGP1, BCLAF1, C1QBP, CALML5, CALR, CASP14, CDK13, CHCHD4, CKB, COA7, COX6B1, CSTA, DCD, DDX17, DHX15, DMBT1, DSG1, DSP, EIF4B, ENO1, EPHX2, ERH, EWSR1, FABP5, FUS, GAPDH, GFER, GGCT, GIGYF2, GM2A, H4C1, HBA1, HBB, HEATR4, HNRNPA1, HNRNPA2B1, HNRNPC, HNRNPK, HNRNPL, HNRNPU, HP, HSP90B1, HSPA5, HSPA9, HSPB1, HSPE1, ICE1, INTS1, IVNS1ABP, JUP, KHDRBS1, KRT1, KRT6B, KRT9, LDHB, LGALS7, LRPPRC, LYZ, MTUS2, MYCBP, NDUFS5, NUCLEOLIN, OTUD4, PABPN1, PARP1, PARP4, PDCD5, PIP, PKM, PPM1B, PRMT5, PSMA4, PTMA, RBM10, RIOK1, RNASE8, RPL13, RPL14, RPL15, RPL18, RPL29, RPL38, RPL4, RPL6, RPL7, RPL7A, RPLP2, RPS12, RPS13, RPS14, RPS18, RPS19, RPS2, RPS8, S100A7, S100A8, S100A9, SBSN, SERBP1, SF3B1, SF3B2, SF3B3, SFPQ, SNRPD3, SPINK1, SRRM2, SRSF1, SRSF3, SRSF7, STK38, SUB1, SYNCRIP, SYNE2, THRAP3, TIMM13, TPI1, TRIM21, TUFM, UCHL1, VIT, WDR77, YWHAE, ZNF296, ZNF587B
Column: EMMM-11-e9561-s003.xlsx-data_at_Figure_1_A-Gene_names; EMMM-11-e9561-s003.xlsx-data_overview-Gene_names; EMMM-11-e9561-s003.xlsx-raw_search_data-Gene_names
Caption: MIA40FLAG, we identified a cysteine‐rich protein COA7 with high abundance and specificity (Fig 1A, **Dataset EV1**)  Dataset EV1  Click here for additional data file

Paper: PMC6505684
